Paper: PMC7877802
Source: Rummagene, which extracts columns of genes from supplementary tables. Genes are given as human symbols even where the study used another organism, and not in the table's order.

Column: v1.xml-Table_1-Participant
Genes (10): C12orf57, C2, C3, C4A, C5, C6, C7, C9, PLAC8, SUPT20H
